Paper: PMC8213738
Source: Rummagene, which extracts columns of genes from supplementary tables. Genes are given as human symbols even where the study used another organism, and not in the table's order.

Column: 41523_2021_285_MOESM4_ESM.xlsx-Supp_Data-Unnamed_1
Caption: Somatic SNVs were called using SomaticSniper (version 1.0.**4**)  Supplementary Data 4
Genes (1038): VPS36 SLC11A1 MAGT1 NR5A1 OR4S2 PDPK1 SASH1 IRF9 AUTS2 DUSP19 LRP2 RALBP1 TNS4 ABHD11 ACTC1 BRME1 ATP6V1H TTBK1 HCAR2 ARHGEF40 ASS1 EEF2 NPR3 IARS1 REC8 CLCNKA FNBP1 CKS1B UBAP1 HMGXB3 MCM2 STAT5B LAMA5 KRTAP10-3 MN1 SMAD6 COL5A1 ECD CEP15 ATAD2 CYP3A5 BTRC FRRS1 CRY2 SHISA6 SSUH2 C1QTNF6 SPATA31G1 PKIB ABLIM1 GCC1 ZNF81 CLTC SP8 MBTPS2 LRRC27 OR2M4 CLU SLC6A16 POU6F2 MGAT4A ACBD4 C18orf54 TLR5 TOP2B CTSB SEMA4F WSB2 CNDP2 IGFBP5 EEF1A1 ZZEF1 DNAH10 KCNT1 PIGC PCDHA11 COL1A1 ETV3 EPB41L1 CEP104 RASA2 COPB2 TGFBR1 DPYSL3 ZNF549 MEIS1 TRAF6 TPM1 MRGPRF FAM199X LRRC15 FAIM2 MYLK2 SULT1C2 GRB7 KNDC1 RBM10 ARAP1 DYNC1H1 ILDR1 GPR137 ZNF627 PLXNA3 ATXN2L ABCA4 DEFB110 LYPLA1 PABPC1 PIK3AP1 SLC5A12 ARF6 ACTR3C KCP PSD2 ASPM VWC2L RPL13A BRCA2 CNN3 KCNAB2 LRP11 CPNE3 TRABD HOXA10 PIGR TSNAX EPN3 GMIP RTL1 PRR14L MTMR1 CASP2 UBN1 BICRA KRT38 GREM2 EIF2B3 QDPR BET1L SGK1 MYO18B JOSD1 CTNNA2 FAM171B PDZD4 RFX3 SLC26A4 NEB ENPP2 ALAS2 MOB3A CFAP46 CCNP TRDMT1 PAK2 TMEM154 LRRD1 ITIH1 ESX1 FRA10AC1 CLEC5A KRTAP5-2 RTN3 CHRM2 NDST1 IQCE PDZRN4 SUPT3H NLRC5 ADAM17 SRRM5 KCNJ10 SETD5 SSC5D LGI2 TRDN ZNF256 RTTN NOS3 SAXO6 PDE6B KLHL36 ZNF808 TXLNB MTHFD2 KRTAP5-10 ROCK2 SFTPB SNX5 MEF2D B4GALT2 GDPD1 CRYBG2 NR4A3 LGI4 QTRT1 ZNF35 HERC2 EHMT2 METTL3 FANCB RUNX1T1 UGT2B10 PIK3R1 RPL10 KCNA10 KAZN TTPAL TNXB FBN3 RPL15 PARD6B ADAMTS7 C21orf58 ITGA5 DZIP1L DAB1 L3MBTL4 CDIN1 ESRP2 ABI1 PHF19 KDELR2 KIF21A FER1L6 TEX22 ELOA NACA KCNMA1 NDOR1 ESM1 KCNH2 SMYD1 ARAP3 MAPK8IP1 EFR3A TTBK2 TUB BEGAIN SLC6A4 OSBPL6 GSK3B SERPINB13 KLHL2 FANCD2 UST STIP1 NOTCH1 GRAP2 ADAMTS14 ARMCX2 ABHD14B TUBB6 PRSS12 PLCH1 ZDHHC11 ZNF208 ZMIZ2 RCC1 NAV3 MYO9B LIMK1 GALNS ZNF267 NUP133 THOC6 CBLN4 VAPB IKZF1 ARX ZNF227 PAXIP1 BCAS3 CRACDL FLNA DHX38 C1S PIKFYVE PPP2R1A COL4A6 TCHH PDZD8 TPSD1 BTLA GCNA SMR3A KDM4A TTF2 SKIDA1 COL9A1 SLC6A3 MAGEL2 MSLN ZBTB44 ETV2 FCRLA RNF19B IL37 PIH1D1 HLA-DOA CELF6 GMFB RNF222 CCDC9B ARHGAP28 TNNT3 ADAMTS15 GLI4 A2M UTP6 SLCO1B3 RELN ATP6V0E2 AKAP9 CLSPN ZNF229 ZNF492 PPM1K ATP1B1 EFHC1 KCNAB1 GREM1 EEF1B2 RAD51AP1 BNC1 RNF7 ABCG1 KCNK4 ILDR2 MUC5B RPN2 UNC13D KLHL15 CENPE RBMXL3 CACNA2D2 SH3PXD2B TP73 OSBPL8 NUDT4 PTGFRN GFI1 ARHGAP4 MEAF6 CHRNA10 SEMA3A IPO9 SLC12A5 CAMKK1 SCN3A ECHDC3 POP1 GSG1L PLEKHA4 SLCO2B1 NFATC2IP RBMS3 KANSL1L MBTPS1 ABCC3 ADAMTS3 COL4A4 TBX1 MARCHF4 TMEM273 FAM131A EPHA6 DTWD1 PIK3C2B PRKDC MYH6 ZAN HSPB7 TFEC MYOM2 ROCK1 DOP1A RPL26L1 FBXO17 BORCS6 ABCA13 ERBB4 NOL6 FAM131C UPK3B NPHS1 CPT1C PAICS FAHD2B TAF1 CNNM3 CDHR4 E2F7 IFNLR1 LPAR6 KCNQ1 GABPB2 SMPDL3A CAGE1 ZNF717 PPP1R10 KAT2B SLC25A16 SPTAN1 ADAM8 NAIF1 SSMEM1 GAN ADRB3 BHLHA15 UNC5C RND3 PLXNB1 TGM4 PODN RUFY3 HLA-DRB5 NKX3-1 PTEN ZBED2 GRM7 SLC3A2 CHD6 CARD11 PILRB IDS PGR NUDT9 DSCAM SHANK3 LZTR1 UQCRFS1 PTPRD USP24 GAB4 LCOR CIMIP5 FCGR2A VAX2 IGSF10 RIC8B MRPS18B PHC2 FAM193B RBMXL1 MZT1 ADAMTS2 FOXJ2 RFPL1 LAMA1 SLC2A13 HEMK1 PSME4 TBKBP1 TFF1 EPB41L5 INCENP MUC4 OR4A5 FSCN1 STARD9 CERT1 TTN CPSF1 ZFTA DNAAF5 MACROD2 MYO6 FRMD6 LY9 PTPRT EML5 USP25 NCOA7 ARMC3 FERMT3 N4BP2 CIART ROS1 SYNGAP1 DTX4 HMMR ZFYVE9 PERM1 TAF9B SURF6 PKHD1 CATSPERG ZMYND12 VCAM1 ADD2 GAS2L1 DERL2 HS1BP3 VARS1 METTL2B ERVV-1 DNAJC13 LRRCC1 PRPH ANK3 COL22A1 TENT5A ART5 UGGT1 AEBP1 ARID1A OR5B17 TAPBP POMK NRIP2 NEMP2 ZNF17 ABHD1 VPS13C PTPRN MTCL3 AP5B1 SMCHD1 CCL8 SLC25A48 C1QTNF3 TRIM67 ARRDC3 C17orf75 TPTE2 CNTN5 B3GNT2 TRIM4 FAM8A1 TYSND1 ADAMTS1 FRS3 INTS8 GPIHBP1 GAS6 NAV1 ETV1 SCARB2 PSMB5 OCM FAT2 SEL1L3 VIL1 TRIM56 BARHL1 KRT72 ABI2 SEC63 ADAMTS20 OR51Q1 LMBRD2 KRTAP4-7 FTH1 USH1C ARL5B HIKESHI ZNF83 ITSN2 FGF14 FGD5 USP13 TTC7A RAB15 ABCC4 PHF6 WFDC6 CARF TMEM258 TMEM223 OC90 TMEM242 LHX8 TAB3 NOS1 MOGS MIEN1 PKHD1L1 DCHS2 IRAG1 SNAI1 IL17RE UHRF2 SLC35E2B ECE2 POF1B DOP1B ITFG2 TMC3 PAPPA2 ESYT3 ZBTB16 TAF5L ZNF286A NEBL AMN ZNFX1 TMEM221 ZFP82 MUC19 AAK1 SLC22A24 KIF1B SOS2 TBXT TRMT2A ZNF462 CDK7 PAPLN NCK2 PCM1 MTHFD1 PRSS21 ITGA10 MORC3 CCSER1 CAPRIN1 ACAP3 SPAG5 GP5 ZNF471 TAL1 SPTBN5 NCKIPSD OSMR ZFP57 INSL4 ZNF468 TMC2 SHH REV1 RRBP1 RYR1 PPP1R21 PIK3CA MAP3K14 MZF1 ZNF665 HIP1 B3GAT1 FURIN KRI1 HSPG2 FCGBP PLEKHJ1 C17orf107 SKA1 TCIM KRTAP4-1 ITPRID2 TRPS1 GTPBP2 ARL11 CHSY1 EIF4G3 FMNL3 TSHZ3 IDH3A CIMAP1B SCRIB CHID1 SCN7A CYP2D6 CMTM6 C11orf58 EIF5AL1 GRM6 GFOD1 ZNF593 CLDND2 MPHOSPH8 TFAP4 STK32A ESRRG COL6A2 FOXO4 ROBO2 CDCA3 GTF2H1 RBM6 P2RX2 USP27X HOOK1 CCDC90B PTPRJ MRPL19 CYP27C1 ARHGAP36 DCC NLN TACR1 AP5Z1 RARA KASH5 NHSL3 BCO1 PIGQ TBC1D9 COL20A1 CACNA1A ITGAM MYO5B NUS1 TNIK LAPTM4B TRIM54 CALN1 SF3A2 DCST2 C5 BPHL LAMC3 RPTOR GPRC5C CASP10 ATF6 IGF2 PCDHA13 PRMT3 SERPINA4 CSMD1 FAM174A KRT8 TRMT10B P2RY1 MUC16 CLDN2 SCN10A IFIT2 S1PR3 SIN3A VPS28 NOX4 DNER PGRMC2 ERG RAET1E AMER2 DEFB134 VCPIP1 OTOG GPR158 FAR1 OR1B1 RNPEPL1 ZNF404 DIPK2B JHY ASF1B GALNT15 MYL10 IMPG2 ZNF623 KRTAP10-4 PLK2 KIR2DL1 SYNE2 HTRA3 MRNIP ATP6V0E1 GAL3ST1 LRRC32 TTC19 HLA-DRB1 WDPCP WDR77 HMBS CACNA1B FXYD6 CATSPERE WIPF1 PBX1 MTARC2 WDR70 DPP6 CYP1A1 CCDC87 PXYLP1 CFAP20DC SDR9C7 SPATC1L RARS2 SLC13A2 RAB37 SULT1A2 NYAP2 ST6GALNAC5 MLLT6 SHF KLF16 SNX25 DCDC2B LACTB CDHR1 ALOX15 CTSC SLITRK5 CLIP4 CAPN6 ACSM3 VASN ZNF763 MYO1C AHNAK2 DYNC2LI1 TM7SF2 RNASEH1 CCNT2 UVRAG MYCBP CATSPER4 PAMR1 UTRN SMARCAL1 ACADM PAX4 IDO2 CDC20 STAMBP STRADB C1orf105 TYW1 CBR4 ZNF618 PDS5B SLC12A7 CFAP61 FAT3 EXTL3 SMG5 GSDME ADGRD1 ANKRD18B CFAP418 MTERF4 POLR3D OR8G5 STON1-GTF2A1L UBE2I SMOC1 EXOC6 MUC17 MYO1G SYT4 GARIN1B ERVFRD-1 ADCY2 PHPT1 SIKE1 GSDMD CCNT1 TM9SF4 STAT4 STON1 DNHD1 ARFGEF3 MYH7 MAGEB16 UACA ZFAND2B LPCAT3 RAB30 ESR1 PAXBP1 SLC7A6 TSPAN31 TAF2 HAPLN3 GALNT8 A4GALT HDAC9 PGBD5 DMRT2 WSCD2 DLL4 TAGAP CTNNBIP1 CKM CACNA1E HINT3 PIEZO2 DENND1A EGLN3 HUWE1 ZNF512 OR2L13 RAET1G ICAM1 CFAP57 SNX13 ADGRL2 MTFMT TAF13 PANK3 SFRP4 TENM1 HSD17B12 DCBLD2 SVEP1 SLC38A4 CRISPLD1 CHMP4C S100A3 F8 HHLA1 ATXN1 PARP4 AGXT2 OR8D4 RHD SRGAP2 CFAP54 DNASE1L3 LHX3 ITGA1 DHX34 RBM43 AMMECR1 ZIC1 NHLRC2 SESTD1 YY1 CFHR4 TP53 KLF6 SLC28A2 SLC12A6 BDNF HOXB8 ZNF619 NRXN1 ARNT2 MYORG NAXD CNOT4 HECW1 FRRS1L GRK6 CLDN3 TKT RPGR BPNT2 OCSTAMP HOXD8 NMNAT3 MAML1 MTOR POLR3A UMODL1 AGBL1 TOPBP1 THRB GRIK1 ZNF726 SNRPG STT3B EOLA1 CGNL1 ATRN ZNF318 NFATC4 ABCB11 GABBR1 SLC9C2 HBG2 PCGF3 NAT10 EDEM3 LRRC4B ERCC6 GTF3C3 DRD4 WDR87 DMAC1 RIMBP2 HPR EGFR IFITM3 NUTF2 PCARE PDE6D EFCC1 HDX FAM184A FLAD1 SOX1 FAM186A CREB3L2 LAMP3 SLAMF1 ZNF211 PRDM16 ZNF770 RARRES2 OPN4 ZNF251 PLEKHH3 RPL23A LRP4 NECAB2 USP34 SV2B KIF1C ZNF141 LILRB1 SERPINI2 HEATR9 TMEM165 ELMO2 PRKCD H4C5 MTREX SLC43A1 SMARCC1 CERKL KIAA1671 ATP11A IL23R ARHGAP30 PARK7 TMEM134 OGDH TBC1D16 ARIH1 PAAF1 ACHE TRIM21 OOSP2 TOR1AIP2 HMCN1 RTN4R PRSS23 GEMIN5 VEZF1 DALRD3 IFT122 DOCK5 GRIN3B
